Paper: PMC9547805 (part 6 of 7)
Source: Rummagene, which extracts columns of genes from supplementary tables. Genes are given as human symbols even where the study used another organism, and not in the table's order.

Column: 401_2022_2497_MOESM15_ESM.xlsx-OL-SLC5A11-Unnamed_0
Caption: Suppl. Table 14 Cluster-specific marker genes for integrated oligodendrocytes (XLSX 420 KB)
Genes (2399): GPR160, SQLE, LMCD1, WDR37, ADGRG2, STAG3, BCL2L1, MAPKAPK2, STX16, METTL8, LENG8, ESR2, NEK1, TRAFD1, SHF, PLEKHG4, KALRN, WDR27, ABHD14A, PRIMA1, PDZD7, LIMA1, SLC4A9, HIC2, PNN, F11, MGST2, SNX4, TAF15, GOLGA8B, CORO2B, PSEN1, SIL1, SEMA3B, SIRT5, GATD3, MMP1, AP2A2, ZSCAN31, ITGAV, BLTP1, ARRDC3, ASB16, GK5, KEL, PTPRS, WSB2, CAMSAP1, UBASH3B, LIPE, ZNF721, FCHSD1, PHKA2, C2, C20orf173, ELMOD3, PRKCB, ABTB2, CMIP, MVD, CRYL1, RPGRIP1, NADSYN1, MAPRE2, ANKDD1B, TNFRSF11A, FSIP2, ELOVL7, NQO2, SLC9A5, MAPK10, NIPAL4, GNA11, INPP5B, NDRG3, TOR1AIP1, DENND1A, THSD8, WDPCP, NACC2, GOLGA6L9, OR3A3, MMP26, FEZ1, ADAMTS4, MTSS2, CD226, RGS9, TMEM244, SLC26A3, PDE11A, ARHGAP26, TRIP12, MACROH2A2, ARIH2, RASGRP3, IQGAP1, ALDH16A1, AFF3, DNAAF9, GEMIN8, SKAP2, ABCD4, CERS3, SARM1, PRAME, EXOC2, YEATS2, PAQR4, SNORC, ZDHHC20, HIP1R, PPM1E, MMD2, TPGS1, FAM178B, ZP3, ZFAND4, KREMEN1, NICOL1, RAB11FIP4, SLC23A2, PCYT1A, ZNF708, CDK14, DEPDC1B, DGLUCY, PLAG1, ITGB1BP1, NPRL3, DENND4B, HHAT, STAU1, PDIA2, NBPF20, TLNRD1, PRR5L, AMFR, PHF14, KRABD5, CCT6B, FGFR1, FGFRL1, GLG1, ZNF233, TRIM35, TTC29, RABGAP1, CFAP92, IL12RB1, B4GALNT2, CHLSN, C1QTNF6, ACO1, CD22, PTPN9, ANAPC5, BRD1, RALGAPA1, TRIM27, TTLL11, CALCOCO2, LIPA, NKD1, ATP8A1, HOXB3, ST7, CPA2, FBXO7, PCDH20, ERGIC1, VSTM4, UBAP1L, ANKRD62, MVK, ACTL10, EHD4, LUC7L3, LIN54, EHMT1, ADSS2, FAM169A, MBP, MICAL2, SHROOM1, TTC14, TCF24, CNOT6, GTF2H2, CLEC12A, GATB, ATF7IP2, RASSF8, RPS6KA2, DIP2A, SYNDIG1, GNMT, ABCC5, LHFPL4, PLET1, HDAC10, TMEM125, TRPM6, SMARCA4, POLN, CNGB3, ARGFX, SORBS3, ADAM15, PRKDC, NRBP2, FOXK1, FAM50A, SUMF1, DDR1, RABL3, ZNF680, TTYH3, HSD17B12, GLB1, BMP7, MCF2L2, TYW1, TNS1, RAB27A, ZFAND6, SESN1, ANKRD10, SYNE1, CCDC90B, IRAK2, RAB4A, DPYSL5, ADCK1, MAN2C1, MINAR1, ARHGAP17, ZNF630, IQCJ-SCHIP1, C1orf122, STX8, CHP2, CCDC136, CUL4A, SLC46A1, SELENOO, SPAG9, SPAAR, YJU2B, ZNF701, MBNL3, ARHGEF6, CLDN9, BMP8A, SDHC, QKI, PNPLA6, MICALL1, TMEM175, LCNL1, ABL1, UGDH, GIPC1, NKPD1, SPRY2, CEP295, RHPN2, COL9A2, CSNK1A1, RGMB, SLC25A13, ZNF730, DOCK3, RIC3, GOLGA4, WT1, AACS, TMCC2, IDNK, PHYKPL, PEX14, ARID4B, MLXIPL, TBL1X, WBP2NL, GATAD2A, GRK3, SLC20A2, TCP11L2, KLHDC1, TFDP1, ATP11A, PIK3CB, PLXNB1, HTT, C3orf70, LARP1B, NCOA3, PADI2, IFT88, GSE1, SLC16A10, BNC2, PIK3CD, ASCC3, MTMR10, UBE3B, AKAP8L, EPHB2, ESR1, PIEZO2, LRMDA, COL19A1, MRPL41, GFRAL, CRACD, PTP4A1, ETFA, GJC2, NXN, CLCN1, KCNN2, PRR14L, ZC2HC1A, HMGXB3, LRRC63, LRRC28, PRCD, UBXN2A, MOG, HCN2, OR2A25, STRBP, C10orf90, TMEM94, MYO1E, SH3GL1, KCNK1, MAP3K11, RP9, SERPINI1, MAPK9, PACRG, CLIP4, HSD17B2, TNRC18, CCDC30, MRPS5, MARK1, ADAMTS13, TOX3, PRKAR2A, PEPD, MIPOL1, MOB3A, FAH, STMN1, IL17RD, LITAF, SH3GLB2, POU2AF3, KRTAP5-9, KATNBL1, RIMKLB, FRK, GLIPR2, CPLANE1, SMIM5, FMN1, CCDC3, CBFA2T2, RALGPS1, TRIM46, PCOLCE2, CASC3, SCRN1, AJAP1, DRC4, ARHGEF7, ROCK1, NPEPPS, SPP1, SLC9A9, SPIN1, ZFYVE1, NEK6, GNG7, UBE2Q2, POLD3, CCDC33, NKX2-8, ADM, CCNYL1, SLC2A4RG, HADHB, OSBPL5, ADO, DYNC1I1, POMZP3, RAB3GAP1, DMXL1, ATM, SAMD4A, IFT81, BABAM2, INPP4A, TMEM178B, RASGRF1, NFAT5, SLC35F3, C2CD4D, PPA1, ARMC12, CDK12, ALK, TRIML1, CPEB2, BMS1, SPARC, TPM4, CYP27A1, VASH1, SNX14, ARL15, INTS3, ACADVL, LRRC37B, POGZ, TLK2, PRSS51, GGT1, FLRT2, RCC1L, MTERF1, INPP5F, HHIPL1, MREG, CACNA1D, HENMT1, PLEKHA6, PDGFRB, PROCR, AIFM2, ELOVL2, CTTN, MYO1D, WNT3, BMPR2, LMBRD1, KIF1A, MTDH, NBPF3, MRTFA, TMEM139, CASP2, ABCC1, WDR41, RASSF1, SLX4IP, ELOVL6, MGLL, MARK2, TALDO1, CFDP1, TCF20, PIPOX, NPIPB4, WDR62, SLC36A4, TMEM259, ARSI, TRDN, KLF12, RAB6A, MAPK8IP1, PGD, SLC25A29, GOLM1, GRIP1, TMEM117, MOBP, PRELID2, BCAT2, CACNG6, TRAF3, MROH2B, FDFT1, CDK5RAP3, RABEP1, DNAJC3, CHMP2B, HACE1, GPT2, PGCKA1, NTNG2, RAB33B, PAFAH1B2, H2BC15, PPP1R42, MED16, MED22, KCTD8, GLOD5, INTS2, SPDYE5, OTUD7A, C1GALT1C1L, CPPED1, ACTN4, FBXL20, DMPK, INVS, CARD14, SREK1IP1, ELAVL3, TMEM229B, G3BP2, SLFN5, TTLL5, PCCA, SRRM1, CDKL2, ARID3B, MSH2, NAA25, DGKD, DOCK6, GRID1, SP140, CYB5R3, TMPRSS12, UBAC2, ATP6V0A1, OGG1, PREX2, DNM2, ZNRF3, TUBA1A, FAM161A, MGA, RANBP17, ACSM6, SEC14L5, ABCA10, INPP4B, ABHD18, PCSK7, RAB19, CNNM2, FA2H, RCN3, ARHGEF2, SUOX, PC, PGM5, ITGB5, UBA2, TEX52, DNAH9, TOP1, TTBK2, TTLL9, TLCD4-RWDD3, FLNB, CALD1, SRGAP2, GARNL3, RERG, ACSL3, SNX22, RNF8, PRKRIP1, SPG11, PAFAH2, IWS1, FAR1, TARBP1, RAB7B, PTPN12, CNTN6, ATP1B1, DDB2, AMPD3, GPAA1, FAM13C, SNX21, FAM131B, EML1, LHFPL6, C4orf33, TPCN1, RNF220, DPY19L1, ZNF229, EIF4E3, PRPSAP1, CYP51A1, RHOB, STK39, SIN3B, GSDME, NT5DC1, ASH1L, KDM2B, MBD2, PLP2, UTP18, SLC25A24, IGSF11, TMEM165, HSD17B7, CCM2, XKR6, PATJ, CNTNAP2, CYP7B1, AP1S2, FMO1, MCCC1, GPSM1, NEK8, S100Z, KANK3, PTK6, INTS4, B3GAT1, DTNA, SPPL2A, MED27, ADAMTSL2, KLF7, PSMD1, NTM, DOT1L, PLPP1, HSPB7, MAP3K13, ZNF541, CWC25, USH2A, PLA2G4C, SPDYE1, AP2B1, NQO1, LGALS3BP, HK3, SLC12A9, PGLS, DTD1, SPTLC2, C1orf198, TNFRSF21, TAFA4, SEMA4B, PSMD11, RTN4IP1, CIROP, BTBD8, SLC35D1, NOL4L, NKAIN2, FAM171A1, STPG4, DPYD, SLC22A14, ZNF83, FAM168A, DCUN1D4, ALDH1A3, PLCXD1, ZNF627, ZNF592, SLC45A3, HPCAL1, CHD2, TRPV5, CA14, MAP1B, VAPB, POMGNT1, PCSK6, MYO16, USP31, IFT27, SI, ZNF717, NRG2, AHI1, CHST3, PRRX2, PTPN11, ME1, PSMB7, KNOP1, CNTNAP3, MFSD11, SLC9D1, H2AX, ZNF667, SANBR, POU2AF1, CHIC1, CPT1B, BRI3BP, PECR, CAV1, RNF170, MYOCD, ADIPOQ, ENDOD1, SYMPK, GPR107, TMEM135, RFLNA, ASAP1, DDRGK1, ANKRD18A, SETD7, DIO1, SLC2A9, PACC1, LRRC37A3, ADAM10, CDKAL1, ACSBG1, GAS7, RAD54L, C2CD2, ANAPC4, ITCH, MYO1F, ABHD17A, ACOT11, FBXO25, HOXD3, ZBTB46, BICRAL, MAP3K3, RRM2, BAIAP2L2, CFAP70, RP1L1, TSHR, TSC22D2, ZNF521, FSCN2, SYNGR4, ATE1, STX18, TMLHE, DEFB123, KCNQ1, SYTL2, SLC22A23, CMTM4, CAPS, SLC7A1, BMP2K, CEACAM19, ITGA9, ANXA13, MRPS25, PHEX, SWT1, SCMH1, PLEKHH1, MAGI3, PWWP2A, PDE4D, JADE3, ABCB9, BNIP1, KNG1, CLDN16, MAN1C1, CRLF3, APBA2, SMIM14, MYLK, ZNF675, RUBCNL, DUSP18, TBC1D9B, DIXDC1, CCDC125, TUT7, PLIN3, GPC4, PPP1R12B, KDM4B, CHST2, JHY, INSRR, TAF6L, OR3A2, GART, PIK3IP1, TRPC1, SOD3, OR10G3, STK38L, ABCA3, AGPAT4, CLPB, ADAP1, CRTC3, PPP2R2C, ARFGEF2, FKBP14, ZNF862, NMUR2, NISCH, CCDC102B, EGF, LURAP1, PPCS, CLASRP, CPA6, BACE2, GAS2, CD99L2, NBAS, SIGIRR, PCDHA1, PRKN, ZDHHC8, TOM1, PRDM6, AGFG1, SEC11C, STMN4, TRABD, DNAJC11, KRT83, ERMAP, PADI1, DEUP1, CRTC1, ZNF609, MGST3, NADK, CARNS1, MAN2A2, DHRSX, PMS2, PDPK1, CP, IL22RA1, SIMC1, AKAP7, GRB2, INPP5J, PRRC2C, TLE2, CNPY1, ZNF257, ULK2, TKT, PHF6, DCBLD1, ADGRE3, MAP7D1, MTMR7, SGTB, ARHGEF4, RASGEF1B, PDE4DIP, UBE2R2, TXNIP, MCPH1, FAT1, SVIP, GADL1, EML3, TTC7A, SLC39A11, SLC5A9, ENOPH1, NSFL1C, DNMT3A, SPATA6, TPBG, SETX, ENPP6, SGMS2, MTM1, CAD, TM7SF2, CAVIN4, PFKL, LLGL2, SFMBT2, IFFO2, KATNAL2, CC2D1B, PLIN1, KBTBD2, PALM, S100B, PAPSS1, CLDND1, SRPRB, ATG14, HOXA7, DNM3, LYPD6, UCK2, ZNF532, STK10, RAB11B, DNAJC16, GALNT7, CCDC78, HMBS, ZDHHC24, P4HA1, PPP1R14A, SLC28A1, TRNAU1AP, CCM2L, TOB2, EQTN, TANC2, ARID1B, SMIM10L1, CTNNBIP1, FYCO1, TENM4, EIF4ENIF1, MRPS9, NR1I3, CCDC85A, TRIM44, CDS2, BCAS3, OSGIN1, RGS7, FBXO21, LRRC34, LOXL2, KLHL29, LTBP3, CARMIL3, APC2, TRAPPC12, MARCKSL1, PHAF1, MAX, ZNF208, ZFR2, CNOT10, PLXND1, ZNF428, IQSEC1, CCDC159, MAMLD1, DNAJC10, PKIA, GCA, PPM1F, HOXB2, PCCB, STX2, CCER2, ARHGAP33, EPB41L3, SH3PXD2A, KLHL2, ADGRL1, ANKRD36C, DMGDH, ST8SIA5, RPP25, DHRS4L2, CFAP410, TMEM182, CUBN, FAM180A, ECHDC2, ASPSCR1, SH3BGRL2, GMEB1, CCDC7, MFSD1, IPPK, AK8, SPPL2B, FAM20A, RHOT2, EZH1, TUBGCP3, TMEM59, SMIM1, LRRC8B, ARFGAP1, ITGA2, ATRIP, MEIS1, SPEF2, RALGAPA2, PI4KA, TCEANC2, PPARA, KRT8, CPLX4, ARHGEF3, UBXN2B, RELL1, SAMD12, RAB11FIP3, CATSPERT, CRLF2, MPDZ, ERC2, ANGEL1, MRAS, TYK2, GPR137C, PDGFA, CAMTA1, OR2K2, FAM219A, NPFFR1, TNFAIP8, UNC5B, KRT81, SNRNP70, LANCL2, ZFAND1, AIG1, TBC1D12, IP6K3, KIF16B, SYTL3, TRIM16, PLAAT5, ANKH, EPCAM, TMEM230, PLEKHG1, YDJC, NBPF12, LRP2, MAP2K6, FBP2, FBLN1, CRYBG3, DUOX2, TMEM184B, B4GALNT4, PTPN7, LAMB4, SLC35E3, DNAH17, C16orf96, MMAB, ZNF404, ANKUB1, ELANE, THSD7B, RAPGEF5, LRAT, CYB5R4, LINGO1, CTSV, TCERG1L, SHROOM2, THRB, PNPLA7, SERPINB9, BTRC, LGR5, PDCD7, BEAN1, KIAA0586, NPIPB13, SLC35A4, PREP, MCUB, CPT1A, MAU2, SLC9B2, TSGA10, MVB12B, ZBTB4, LGR4, ZNF189, ACAT2, LSS, TSBP1, CYBRD1, TFEB, FBXW4, CHST12, RPH3AL, DZIP1, TCAP, GJB1, ULK4, MSI2, IBA57, CETN3, HLTF, TSEN54, LARP4B, STRADA, MCF2L, VPS41, SLC16A3, SH3TC2, B3GNT3, TEN1, CLN6, GPR137B, SMARCA2, ERICH1, CCNE2, TMEM120B, SP100, UNC45B, IRF2, GSK3B, GPHN, ARMH3, SEPTIN8, FERMT2, YPEL1, CDC23, COQ4, ATP6V0A2, PIGN, SGSM3, SPG7, FHIT, S1PR5, DDX46, SMAD9, ZNF783, BPHL, ARMH1, CDKN1C, AKAP9, MYH14, ADAM19, ARFGEF1, EXTL3, ZFHX3, MAP7, MICAL3, FRYL, CACNA1B, NME7, PRDX4, CACNA1C, NCOA7, SLC13A3, ARHGEF26, BACE1, KIF5B, GRID2IP, DNAH10, LMBR1, PACSIN3, BDP1, LEMD2, STK33, FANK1, CNBD1, TEF, SGCD, METRN, ARHGEF10L, CEP170, ENTPD3, LMLN, USP53, ATP9B, PHF11, BICD1, LPP, CUEDC1, SORT1, SIPA1L3, PILRA, SELENOP, AHCYL2, TRAK1, KRT86, ELAPOR2, WDFY3, CKMT2, TMED3, DUSP22, KIZ, RAD51B, LHPP, PIWIL4, TAS2R1, PARG, FAM53A, ENG, MROH1, ABHD6, G6PC3, GSTK1, CATSPERG, ZKSCAN1, PTPRU, KANK4, ADCY3, SPNS2, ANKRD27, CMTR1, TPTE2, ANO8, SLC7A7, ADAMTS12, RPRD2, ATXN1, FMNL2, FIS1, LLGL1, DGCR8, TBCB, LTO1, PCNX2, CHODL, GNPTG, RAD18, SPIRE1, RBM25, AK4, SNX24, ARNT, RAB32, TSPAN5, CHRNB3, SLC27A1, EPDR1, ZFYVE19, ZNF429, GPSM2, DYM, PACS2, ZNRF1, TENT5D, S100PBP, NDST1, SMYD2, TDO2, CDH3, CCPG1, PPM1G, LRRC75B, POPDC1, ZCCHC24, CAPN7, MYO3B, SSBP2, MAP3K7, VPS13A, LDAH, SKA2, TTYH2, NT5M, MPP2, GLTP, CXCL16, CDH8, TBC1D5, TRPA1, PHF20, RNF130, CHFR, TNRC6A, GLT8D2, CMKLR2, AKT2, GMDS, WSCD1, VOPP1, CPT1C, TJP3, WWC2, NUAK1, ST18, SLC35E2B, RNF213, SFXN5, SIRAL2, SOBP, GAL3ST1, RNF212B, SORL1, LRP5, ANLN, RCAN1, CLEC3A, ARHGAP39, ERMP1, SOX13, SGPP1, CCDC171, ATXN2, HAGHL, FAAH2, GALNT15, TTYH1, HAPLN2, SLC49A4, OR11G2, PEA15, KIDINS220, CSPP1, PUM3, SH2D4A, BCKDHB, SCG5, IFT25, NASP, FMN2, C3orf62, ELF1, ARHGEF1, DOCK9, ASPM, BRMS1L, PCDHB2, PAFAH1B1, PTPN4, PRODH, MAN2A1, OXTR, PRR7, B3GALT5, ZNF160, ATP2A1, TRIM36, GAS2L1, PLCL1, MGAT5, HMGCL, CELSR1, AGPAT5, SSUH2, SLAIN1, LGI4, SMYD3, SMIM8, CA5B, XKR9, SEMA7A, GSN, INSR, CHRNA7, ITPA, ATPAF1, RBM11, PCBP4, FGFR2, MRPS22, PLXNC1, RHBDD1, TEK, ARHGEF10, SMURF1, ADA2, CLDN4, RTN4, BRF1, IGSF8, GTF2IRD2, PRMT2, SLC52A1, COL11A2, SH2B3, RIMS1, LDLRAP1, RBAK-RBAKDN, REPS2, SLC26A5, DUS2, POM121C, PRAM1, BLTP3A, MEI4, FN3K, ITGA1, GOLGA6L7, VWA8, TPD52L2, USH1C, NEGR1, KIF3A, CNTNAP4, USP13, EFR3B, GPC6, ZAN, CLYBL, LANCL1, SLC25A20, ZMYND8, MIB2, UACA, TUBB2B, ARNT2, SPIRE2, DDI2, SESTD1, PHACTR1, ZNF439, MTUS1, MAML3, BCR, DMBT1, MARCHF8, NOTUM, INF2, CEP85L, BTNL3, SNRNP40, LTBP2, COLQ, CTSH, ZSCAN5A, CEP164, SLC44A4, RAP1GAP2, P2RX4, CFAP54, KLB, MTCL1, ENO4, STRN3, TBC1D10B, IL3RA, FAM124A, ADORA1, ATP10B, NSUN2, ZXDC, RORA, LIPC, CRELD2, GALNT11, SGK3, RBFOX1, ZNF420, RAMP3, OPTN, MAPK8IP3, ZNF793, RFX2, FGD4, PRPSAP2, GNAZ, MANBA, PDXDC1, ANKRD23, SGK2, TARS3, SCCPDH, PHC2, CA5A, DSTYK, REDIC1, P3H2, TTC13, CASTOR2, ETFB, RHBDL2, SLF2, CYRIB, ZNF44, AGPAT3, HERC4, OARD1, CMTM5, SLFN13, PIDD1, MBD5, IL7, TPTEP2-CSNK1E, SFXN1, DDR2, ABLIM3, MYH3, TATDN1, HIVEP3, GNB1, SAMD4B, MINDY2, ATAD3B, MACROD2, PROS1, PLAAT3, CLCN2, VLDLR, MBOAT1, COX19, XYLT1, NAAA, ZNF577, ARHGAP29, BRSK2, NSD2, FAM222A, VSIR, TLK1, YBEY, UFL1, SCP2, DNHD1, SVIL, SNX8, SCPEP1, DCLK2, DYNC1H1, CAMKK2, DUT, GRK4, ADNP2, SH3BP4, DUSP26, MOB3B, MTMR2, ACAD10, SIDT2, ZNF235, GPIHBP1, C19orf18, SACS, NEK11, HESX1, ARHGAP21, ITPR3, DLC1, CD44, PLPP4, PPIL2, LIMK2, SEMA3A, WDR83OS, TRPC4AP, HMOX2, PAPPA2, SRCIN1, GLYATL2, NPB, CPD, MYO1A, RILPL1, MYO18B, WSB1, CNTNAP3B, NDUFA10, C22orf23, TRAPPC9, UBE2G1, TFDP2, SLC25A12, SCD, ANKRD36B, OTUD7B, ABHD16A, FNTB, PANK4, MPDU1, PRKCZ, KDM7A, ZNF254, SHANK3, NFE2L3, RARS2, ARHGAP28, PHF2, PARP4, BPTF, SALL3, SGTA, TTC27, SAFB2, PRKCH, SETBP1, SPMAP1, CLIP2, MAP4K4, ARHGAP22, MAGI1, LPIN1, ZNG1E, EYA4, ITGAL, TCAIM, UBE3C, VSIG10, RIMBP2, MYH11, USP6NL, FAM184A, ZNF563, TCF25, ADK, CHP1, RAB40C, DIPK2B, EHF, TECTB, CTBP2, ANKZF1, CELSR2, KMT2C, ACYP1, UGT2B7, PSMA8, ELOVL5, ISOC1, MYO9B, TF, ZAR1L, UBE2D2, NDUFS4, EMILIN2, CLCN3, BTBD9, TMEM116, ZDHHC14, FKRP, ARHGAP35, SEC61A1, D2HGDH, EIF2AK1, VPS8, SPATA2, KCNQ4, LINC02210-CRHR1, CIT, LRRC4B, EHHADH, PARN, ZNF451, GATD1, TTLL4, ST3GAL4, TSLIG1, CYTH1, PYGB, GTF2IRD2B, CXorf58, CLMP, WWOX, AKAP11, TET3, CAPZB, FSTL5, RARB, COBLL1, KLHL42, PXK, PTPN20, EBF2, PPP6R2, SCOC, KIF21A, OR2T12, MOK, CYB5A, SPAG16, GTF2IRD1, AMDHD1, IFIT3, PISD, ZNF507, CAPN14, ZMIZ1, MTHFD1L, NOX4, CALN1, TRMT2B, ABCA7, DEF8, GTF3C2, SGMS1, TTLL1, JPH1, SMCO4, HERPUD1, CATSPER4, PPCDC, EFCAB10, LRRC37A2, CEP104, C4orf17, MOV10L1, ZNF236, NCAPD2, PRKCA, ASCC1, CHST8, S100A13, KDM5B, PHKB, NTN1, FLVCR2, NT5C2, GAB2, SLC7A11, SULT1A2, TSPAN15, GPD1, RASGRF2, DAP3, NKX2-2, DCUN1D1, CCDC85C, JPT2, BCOR, WNT5B, VPS53, SHCBP1, CCDC180, TANGO2, DTX4, NUTM2E, GAREM2, KIAA0319L, STAT2, HEG1, RAB10, POLK, ABCA9, ASRGL1, NOL9, GREB1, TANK, ZC2HC1C, SNAI3, CAMSAP2, TEX9, NBPF1, KIF1B, WDR6, TSEN2, SH2B1, FAM131C, SLC14A2, ADAM12, RNF180, ZNF518A, KCNJ10, INTU, TLN2, DPF3, PSMG4, TRIM7, SNX18, RUFY3, CLEC16A, CNTLN, CSPG4, SSH3, STPG2, SOCS6, THEMIS2, EVL, SLC22A6, RIN2, APH1B, ACAT1, FBXL2, NME3, COLEC10, INTS13, SULT1A1, WNK3, LAMA1, CTBS, CDH4, USP45, ITGAE, PLPP2, TRAPPC6A, COL18A1, IFNGR1, ZNF135, IGSF1, PTPRE, TMEM168, ANGPTL4, BAZ2B, CNTN2, MTHFR, APIP, PSRC1, TMEM140, KHDC1, ENKUR, SYNGR2, TMEM151A, LUC7L, MDGA1, KDM6A, TACC2, P2RX7, TMEM232, SRPX2, PNKP, RPS6KB2, DOHH, TTC3, S100A1, HTRA1, SHROOM4, ANAPC2, MFSD2B, HFM1, TCF7, CLCN7, PKP4, TRMT11, SEM1, RCOR1, PODXL2, EPS8, HERC2, QTRT1, MPPED2, PAQR7, SDK2, TNFRSF10A, GM2A, COL16A1, ZNF678, NPIPB3, PRDM5, CATSPERE, COMMD1, LPCAT2, PRSS55, BTBD2, SERPINB6, NKTR, NAP1L4, TAGLN, RNF157, PPP3CC, CASR, DPP9, PCBP3, ARHGEF16, RASSF2, NFAM1, H4C8, MAST4, ZNF138, OPRM1, PTGER4, POU2F3, SSPN, SZT2, MINDY1, SEPTIN10, USP40, DBF4B, THOC2, NRXN2, FBXO2, ARHGEF9, CGAS, HOMER2, CLCN4, COL4A3, DPYSL4, NFE2L2, EEF1E1, HMGN3, ARMCX6, HEBP1, NPLOC4, CLTCL1, CCNY, MPPED1, LDLRAD3, RADIL, EVA1A, MSRA, ADIPOR2, PI16, MTX2, ARID1A, PTPRF, CHADL, ANKRD11, CCDC195, DPP4, USP48, NBPF15, MADCAM1, RASGEF1C, RRP12, PDHA1, IBTK, STX7, WDR5, PCNT, ETNK2, FBN1, CEP85, SLC6A9, ELMO2, IZUMO4, QSOX1, SMPD1, ANTKMT, PIGF, KIF5C, CCL28, HES2, ZC3H7B, ATXN3, SLC4A8, MXRA8, RXRG, IL20RA, AAK1, MARCHF10, PM20D1, VGLL3, PCLO, CSAD, RFFL, NACAD, FLYWCH1, EXOC7, MACF1, RPS6KL1, CERT1, SNRPN, DNAH14, BHLHE41, FREM1, NPIPB5, ADHFE1, NR1H3, ABCA2, TEX15, MYOM1, ROGDI, L2HGDH, HOXD1, AGAP4, DST, SMARCC1, CHRFAM7A, EVA1C, ANXA4, SSBP3, DNAAF4, NUDT8, PHACTR2, EXT2, ARMC2, FAHD2A, ITGB1, GBF1, STS, MARCHF6, MAP4, FAM222B, AFG1L, ERMARD, LGALS1, CPEB4, SYCE3, ANP32A, DPP6, F2RL2, AGTPBP1, RCAN2, SLC31A2, AKIRIN1, SH3KBP1, SMIM31, CD46, DNA2, CTRL, CFAP52, CPXM2, MARCHF2, VPS37B, RLF, GFPT1, SNAP91, ATF6B, WDR33, ST3GAL5, GDPD5, SCGB2B2, WDR70, SURF4, HSD17B8, COPA, ACOXL, VAT1L, MCCC2, GRB10, RPS6KA5, MBNL1, CCDC148, FAM234A, MEGF10, BTBD1, LCTL, ZNF676, CDSN, ABCA6, MGME1, MTCH1, ABHD5, SLC5A11, PUS7L, TRPM1, SPACA9, AGO2, RASAL2, LRCH1, HGSNAT, ARHGAP23, LZTR1, PKHD1, AP3B2, HNRNPDL, MINK1, MAST2, ESRRB, BICDL1, WRN, LRBA, TMEM87A, SLC71A1, ENPP2, TRADD, GINS3, ADGRG4, NPAS3, ZNF821, JAKMIP3, DTNB, AIF1L, SYT14, MMP20, KIFC3, PIEZO1, SEC22C, PLD3, HMGCLL1, ZNF3, TTLL3, GPBP1L1, PPDPF, ATP1B3, TEKT4, SNCA, ZNF780B, AAMDC, ASPHD1, SMG1, MYO15B, ACACA, CACNA1A, PARVB, SPDYE3, CDHR3, SH3RF1, LNPK, FBXO42, PRH2, CHRM5, SBF2, HYDIN, RUNX1, MPC1, MZT2A, NSD1, RNF13, RNF34, STAMBP, MESD, HADHA, SNX29, MED12L, KLHL35, SCRG1, IDH1, STXBP3, STON2, DGKG, TMEM178A, PRELID3A, LIPI, METTL15, TPK1, URGCP, TSC1, TESK2, ROCK2, LZTS2, RUFY2, FBXO32, CHST6, FAM241A, GNA14, VPS13C, NOS1AP, DHCR24, RNF212, MYH9, NME9, GDAP1, NAPG, RBM6, R3HCC1, NMRAL1, PIGL, FAM20B, AGAP5, SBF1, MYSM1, UBA6, CPEB1, HSPA12A, UBE4B, SYTL4, PIMREG, NRIP1, HOOK3, RABEPK, NVL, SDK1, CD300LG, CDK18, PER3, SASH1, HMSD, PPEF1, STARD3, TNKS, SUMF2, SEC14L1, PBX4, AFDN, SLC43A2, ALDH18A1, MUC16, UVSSA, ASXL2, CD47, DEGS2, ZNF652, TTC7B, LYPD5, PLEKHM2, TDRD9, HACD3, NSUN6, HELLS, XXYLT1, GPI, TMEM273, DOCK10, LPIN3, DIAPH2, MTA1, SLC38A12, CCSER1, DCP1A, RGS3, CANT1, PRKAA2, TP63, ELOVL1, SACK1H, NRXN1, ACAP1, TMEM191B, C20orf144, DUSP15, PIR, ARHGEF37, NUP93, RNF144A, UBE2Z, AGPS, PDE9A, NECTIN2, AGO3, RUFY1, TMIGD1, NIPSNAP1, SEMA5A, SYNM, FKBP9, PAM, ACSL1, LRRC1, BCKDHA, EIPR1, PTPRH, SCAPER, WDR89, CXXC5, RGS11, CUX1, GPHRB, MTSS1, IFT172, ANO10, CD80, PCYT1B, SLC25A43, RAB24, MLLT10, PYROXD2, DHX32, GPR143, TMBIM6, RGS8, CAT, ERC1, CCDC191, SCRIB, CDC42EP1, FHIP2B, CRIPTO, NDE1, AGBL1, RAPSN, CDCA7, AP2A1, NPIPA1, USP37, SLC39A14, ZNF248, RAI14, HNMT, NLN, PAAF1, KIAA0232, DBNDD1, SFXN4, ZFAND3, CHD1L, TMEM63A, NIPA1, MPHOSPH9, PDK3, POLR3G, ARID4A, ARL17B, NFX1, SNX1, TPD52, NPHS1, ZRANB3, CTDSPL, SMIM30, SGIP1, ATOSB, WDR20, CD164, SLC30A8, SEMA4D, RASSF6, ZNF765, MSRB2, RTN3, IDH2, ABCA5, LRSAM1, TUBGCP2, GOLGA8M, RHBDD3, BBS2, IKZF3, RNF122, CEP350, DALRD3, PLCH2, SMG6, ZDHHC21, SLC44A2, ARHGAP12, TRIQK, PABIR3, SYNJ2, DIRAS2, UGGT2, CDH11, TMC6, RASSF4, ATF2, PBRM1, EPB41L2, FLT3, TANC1, TBC1D22A, AASDH, IL19, DOCK7, SRGAP3, GPR158, TSPAN8, RERE, HSDL2, ACTN2, TRPV6, ZCCHC17, DSCAML1, NPL, ABCC8, LDB3, DDX5, KCNS3, PRICKLE2, SYPL1, ARHGEF28, MFGE8, TMEM163, SCART1, XKR5, NFIX, ANKS3, COG5, KLK6, FMO5, RECQL5, RNPEPL1, HOXA3, KCNN3, MOB1B, SLC16A7, CXADR, AGAP9, DND1, HDAC1, TRIOBP, HPS4, CNKSR1, RABL6, HECTD4, LRRIQ3, ING5, NBPF11, SLC27A6, PIAS4, MATCAP1, CENPC, PEX16, ZNF382, COLGALT2, ACSM3, STK11, GOLGA8S, LOC102724197, ZNF333, GON4L, CATSPER2, KCNK12, LONP2, DPH7, ANKRD26, THNSL1, RAB30, PDK4, PDCD6, AXDND1, ATG16L1, CTSZ, ABHD12, RNF152, ZNF684, MSN, PMP2, PBX3, SUPT3H, EXD1, GARRE1, CPOX, ROR2, ST6GALNAC3, PAQR6, SREBF2, UBR2, NCOR2, SLC66A2, DACH1, TMEM131, SGSM1

Column: 401_2022_2497_MOESM14_ESM.xlsx-DEGs_cerebrum_vs_spinal_cord-genes
Caption: Suppl. Table 13 Differential expression of region-specific genes in control OPCs (XLSX 14 KB)
Genes (36): SDK1, AGFG1, ZNF331, HSP90AA1, STAB1, KCNMA1, PSAP, KCNIP4, RUNX1, ATG7, PCDH9, PRKCA, ATP1B3, TFRC, ITPR2, CST3, HLA-B, LINGO1, SAT1, RANBP2, NAMPT, SNRNP70, PADI2, RASGEF1C, FOXP2, JUNB, DUSP1, RASSF3, MT-CO2, FMNL2, PTPRG, MYO1E, SOX5, HLA-E, SRGN, MSR1

Column: 401_2022_2497_MOESM14_ESM.xlsx-DEGs_spinal_cord_vs_cerebellum-genes
Caption: Suppl. Table 13 Differential expression of region-specific genes in control OPCs (XLSX 14 KB)
Genes (13): KCNMB1, PSAP, MT-CO2, KLHL5, RANBP2, SAT1, NAMPT, SDK1, FMNL2, FMN1, KCNMA1, ZNF331, MERTK

Column: 401_2022_2497_MOESM16_ESM.xlsx-DEGs_white_matter_OL_SC-Unnamed_0
Caption: Suppl. Table 15 Differential gene expression and GO term semantic similarity analysis of SLC5A11-expressing white matter oligodendrocytes from cerebrum and spinal cord (XLSX 49 KB)
Genes (44): NAALADL2, MT-CO3, TXNRD1, HSPA1A, POLR2F, DNAH17, PPP4R2, GNA14, BAIAP2L2, PTPN13, SELENOP, PTGES3, HSP90AB1, SUN2, CLU, CA2, RPL7, SEMA4D, MT-CYB, HSPA1B, ACSBG1, MSMO1, BCOR, PPP2R2B, ZNF248, STMN4, CTNNA2, AMD1, NTM, RPL23A, MT3, SPP1, ARL17B, CHRM5, MBP, SLC38A2, HSP90AA1, MT-CO2, CDH11, LDB3, AGPAT4, GFAP, NRXN3, GRID2

Column: 401_2022_2497_MOESM16_ESM.xlsx-DEGs_white_matter_OL_CR-Unnamed_0
Caption: Suppl. Table 15 Differential gene expression and GO term semantic similarity analysis of SLC5A11-expressing white matter oligodendrocytes from cerebrum and spinal cord (XLSX 49 KB)
Genes (51): PRDX1, PTMA, STMN1, MT-CO3, RPL10, FTL, SPOCK1, HSPA1A, GNAS, MGA, H3-3B, GSN, SARAF, TIMM23B, HSPA2, CLU, RPS27A, RPLP1, SEC62, SLC39A11, MGAT5, KANSL1, ERMN, ARGLU1, MT-CYB, RPL32, SH3TC2, CCDC200, KCNMB4, ACTB, ARL17B, ANKRD18A, ZNF365, TUBA1A, RPS15, UBB, GAPDH, SELENOW, B2M, MT-CO2, TMSB4X, PLP1, LRRC37A3, CD9, ACTG1, TMSB10, YWHAZ, MAG, APOD, DYNLL1, RPL28

Column: 401_2022_2497_MOESM5_ESM.xlsx-DEGs_cerebrum_vs_cerebellum-genes
Caption: Suppl. Table 4 Differential expression of region-specific genes in control astrocytes (XLSX 222 KB)
Genes (672): SLC8A1, NLGN4Y, DCHS2, MCF2L2, ATP8A1, GPT2, TOGARAM2, PTCH1, GLIS3, DNAJC1, NALF1, RAPH1, ANTXR1, TMEM232, LRP4, EPHA4, TNC, LDB2, ALDH1L1, TCF12, C1orf198, UBAP2, APOE, ADCY1, KLF12, TJP1, DAAM2, FGF1, FARP1, GLI3, GNAQ, ENTREP1, WDFY2, CLASP1, ABCA1, HNRNPA2B1, PBX3, XPR1, DCP1B, HMGCLL1, FRMD5, PLCB1, CCDC14, NDRG2, CEP350, NOVA1, ANGPT1, TRPM3, DOCK7, LRRC7, ITSN1, SYBU, GAS7, PLP1, TMEM150C, GPR75-ASB3, PHYHD1, UNC13C, SLC1A2, STON2, ADRA1A, CKB, TMSB4X, INPP5F, TET2, NIN, S100B, ASTN1, PELI2, PPP1R13B, MERTK, PTPRM, TIAM1, VPS45, NLGN1, SYT17, NRXN3, CNTN5, VOPP1, GPC6, PADI2, TUBB2B, GRM7, FRY, PAMR1, ATOSA, DPH6, ATP6V1H, ASTN2, NEBL, INPP4B, MAML2, STXBP5L, SIK2, MCC, TPD52L1, C1orf21, PPP2R2B, FOXO1, MTHFD1L, AK4, CDH2, VAT1L, ZNF521, CPNE8, ENO1, TMTC1, LUZP2, RHOT1, PCDH7, USP39, ATXN1, ST8SIA1, GPC5, EEF2K, LGI4, LRP2BP, DDX46, BRINP1, NKAIN2, FBXL7, ADD3, SLCO1C1, IL17D, PPM1B, DPP10, LGI1, ST6GALNAC3, TMEM132B, TCF7L1, JMJD1C, WLS, CNTNAP3B, PLEKHH2, LRIG1, SLC25A13, PURG, ARMH4, MPPED2, AKAP6, RANBP3L, ZNF665, CGNL1, ATP10B, ARHGAP24, MAX, KCNT2, RIN2, UNC80, CHPT1, MFAP3L, POU6F2, KATNAL2, SEPTIN11, MAST4, BICC1, PTPRG, SGCD, BMPR1A, PRUNE2, PTMA, C2orf72, AMER2, TENM1, CRLF3, PDE7B, DPYSL2, FGF14, ATG4C, PDE3B, FZD3, RALGAPA2, CTNNA3, GNA14, LRMDA, GLCCI1, SLC35G2, ARID2, SERGEF, MACF1, DPP6, TBC1D1, TMEM164, WSB1, EVA1C, AKT3, ACTG1, PIP5K1B, PPP1R1B, SPOCK3, NCKAP5, SETBP1, COBL, UBC, HNRNPDL, REEP3, GRAMD1C, MAP2K6, CSRP1, FOCAD, PPFIA2, ERBB4, ZNF277, GFPT2, DENND2B, GRIA1, AFF3, OGFRL1, FHOD3, PDE4B, MED12L, ATP2C1, GALNT13, ATP2B2, SRGAP1, STOX1, UBXN4, INPP4A, ME1, SHISA6, NTNG1, STIM2, FLRT2, BABAM2, PALLD, MEGF10, KCNMA1, WDR11, LINGO1, MAGI2, SSBP2, XKR6, SEMA6A, LPIN1, NR2F1, AKAP11, EPHB1, PPM1E, CFAP47, RORA, DIPK2A, EYA2, PEBP1, ARHGEF12, LHX2, TNR, CDH10, SNAP25, ADIPOR2, FAM168A, PPP2R2A, PHYHIPL, PPP2R2C, RFTN1, SSBP3, NKAIN3, GPAM, NRP1, PATJ, HS2ST1, DNM3, EGLN3, F3, LAMA1, ABLIM1, DOCK4, SLC6A11, ERC1, RETREG1, ANKH, RNF213, RFX2, ACACA, PPP1R12B, ASIC2, RGS6, NCALD, ASAP2, ZNF536, OXR1, HEPN1, ADAMTSL1, MEF2C, FRMPD2, EML6, ANK2, SLC22A15, ST3GAL6, COL8A1, MAP3K20, TGFB2, FMNL2, GRID2, TAFA1, MGA, FAT3, HIVEP1, CRYAB, ASPH, SRSF5, PTGES3, ANGPTL4, FTO, MBOAT2, FAM171A1, MAML3, PDLIM5, KCNJ16, ZNF704, MCU, EPM2A, COL23A1, EPB41L2, RAB11FIP2, PACS1, PLEKHG1, KCNN3, MYO16, LTBP1, NSD3, CTNND2, ACADVL, CDH11, EPB41L1, MARCKS, NMD3, TLN2, GASK1B, H3-3B, DDIT4, DAAM1, SCAMP1, CADM1, TXNIP, ALDH1A1, PHACTR3, MGLL, SLC39A12, RGCC, SEL1L3, HES1, COL5A3, FGFR2, FHIT, MYRIP, SAMD12, ZFHX4, OFD1, NTRK2, HS3ST5, CC2D2B, STK17A, AKAP12, DPYD, CYB5B, HIPK2, ST7, SMTN, PIK3C2A, ZNF98, LSAMP, MITF, PRDM16, CALD1, GABRG3, SYT9, FNDC3B, TMTC2, PDZRN4, FBXL17, DHRSX, SIPA1L1, ZBTB7C, DLGAP1, BCAR3, ZFPM2, RPS6KA5, AKAP9, MYO10, ST6GALNAC5, ATP2A2, SH3RF3, EBF1, SPOP, FREM1, ITGB5, SGK3, ITGA6, ZNRF3, CHL1, HS6ST3, HIF1A, OSBP2, GPHN, GRIK4, TUBA1A, LDLRAD3, OSBPL3, MAGI1, LRCH1, KCND2, CTNNB1, SND1, UNC5D, FIGN, CA8, INTU, APOLD1, NCAN, DLGAP2, SLC25A18, SLC7A2, UST, RFTN2, HRH1, AMZ2, WRN, INSR, PDXDC1, SNED1, GPD2, GRIP1, HIBADH, CSMD3, ATP13A3, ABCC9, ARHGAP31, GSN, SEMA6D, SCG3, AGT, ARHGEF28, ADGRV1, DGKG, ID4, DOK5, AGAP1, ENTPD1, CALCRL, ZFYVE28, ASCC1, FNBP1L, DCBLD2, KANK1, ANAPC16, MOB3B, PLCL1, ZDHHC14, KCNQ3, MMP28, STARD13, NALCN, KCTD16, LMNTD1, EMX2, PTCHD1, OSBPL9, XYLT1, ARHGAP26, EZR, HGF, GPM6B, NEGR1, PARP8, TMEM132C, AMOT, BCAT2, TF, PITPNC1, BICD1, GREB1L, ARRB1, SERPINI2, DDAH1, ESRRG, STK32A, MPHOSPH8, SLC14A1, EPHA6, UPP2, KIAA1549L, STXBP6, RORB, CNKSR2, APBA2, PLA2G4C, ADCY8, FGGY, RGS12, SLC25A48, PTAR1, ATP13A4, SHROOM3, LONP2, PDXK, SMAD2, NRXN1, STXBP5, RNF150, ABTB2, ANOS1, SLC4A4, NWD1, LAMA2, CHST11, SDC4, NRG2, GRIA4, NPL, RABGAP1L, AHCYL2, SERINC5, MPDZ, MGAT5, CSGALNACT1, WDR49, MAN2A1, TSC22D4, DIAPH2, NRG3, SPON1, PLCH1, NFAT5, CALN1, PABPC1, PDZD2, SH3PXD2B, STK17B, NOS1AP, SLC35D4, OLFM2, SMURF2, BRINP2, SVIL, ADAM22, SCD5, TMEM135, MIB1, GRAMD2B, SF1, RAPGEF3, MACROD2, NEK7, TMEM108, SLC20A2, MAP1B, CHN1, PNISR, PID1, PHACTR1, SPOCK2, RHOB, USP6NL, PCSK6, FSTL5, ADAMTSL3, EFR3B, PFKFB2, KIAA1217, CDC14A, HIP1, LMBRD1, HPSE2, CRACD, IRAG1, FOXP1, FAM171B, ENOX1, TMED8, RERG, RAB11A, SH3GL2, MFHAS1, LRRC8A, DIP2B, DNAJC6, PDE5A, FADS2, APPL2, CDC42EP4, MEIS2, EYA1, MSRA, KANSL1L, ECE1, UTRN, FGL1, NCAM2, TMEM178B, PAG1, PDE4D, SEPTIN4, SLC38A1, MEIS1, LAMA4, TENT5A, CADPS2, KCNN2, PAX3, GABRG1, TLK1, ANO5, KIAA0319, ZEB2, AFF1, MAOB, FUT8, MAP2, ALCAM, ADARB2, SCARB2, SRPX, SPARC, PREX1, TECPR2, SMAD9, SLC1A4, LIN7A, MLLT10, ENAH, PCCA, CTNNA2, CTXND1, GRM5, MAP4, TUT4, DGKZ, ITPK1, EFNA5, TRMT9B, LRRC3B, SWAP70, ZIC1, ACTB, TSC22D2, CACNA1E, RNF38, ADGRL3, THRB, ADGRG1, KCTD8, CAMK2D, ZC3H12C, KLKB1, CYP7B1, NDRG4, ERBIN, APBA1, THSD7A, LRRTM4, PTN, MEGF9, FGD6, C2CD5, PTPRD, ELMO1, CALM1, OPHN1, LYPD6, PDLIM3, MOXD1, KAT2B, KBTBD12, LUC7L3, NAV3, DNAH7, FOXG1, DMD, IGFBP7, ADAMTS17, CAMK4, PKD2
